Paper: PMC7369636
Gene lists read by software from the paper's tables and supplementary files (Rummagene). Names were converted to human gene symbols, whatever the organism studied; row order is not kept.

Column: mmc2.xlsx-Sheet1-Unnamed_86
Caption: or specific binding determinants of the DDI2-associating, ubiquitylated material (an example is shown in **Table S1**)  Table S1. Mass Spectrometry of Ubiquitylated Proteins Associated with DDI2, Related to Figure 3
Genes (12): AK3 ALG11 FDXR KRT18 KRT8 LPGAT1 OXCT1 SQOR TRMT13 TUBB UGGT1 UGGT2
